Paper: PMC7273721
Gene lists read by software from the paper's tables and supplementary files (Rummagene). Names were converted to human gene symbols, whatever the organism studied; row order is not kept.

Column: MSB-16-e9442-s010.xls-MSB-20-9442_DatasetEV3-id
Caption: genes were significantly associated with the lobulation score (adjusted P‐value < 0.01; Fig EV4E, **Dataset EV3**)  Dataset EV3  Click here for additional data file
Genes (754): RDH10 FAM111A ITM2B TNKS HMGB1 SMYD3 CDKN2D COQ5 EPHX1 CCNH EIF3I NIT2 HARS1 UTP4 CDK9 SNRNP40 TERF2IP PPHLN1 RAB38 E2F7 PACC1 CASP6 SUCLA2 UMPS ECHS1 CBR3 UQCRC1 PAK1IP1 PSMA5 DCPS SLC25A5 GNA12 UAP1 SRI C21orf58 TIMP2 TSFM TSR1 NQO1 GINS1 PLIN3 CHST3 SRR RPF1 FUCA2 SGCE FEZ2 GSTO1 HMBS TXNL1 C1D PPP1R12C RRAGA SCCPDH DDOST DOLK GNL2 CFAP298 AASDHPPT EIF2B3 EMP3 ANXA2 HNRNPA2B1 PUF60 ZCCHC24 CCDC86 TMBIM6 WDR18 PWP1 XBP1 TMX2 MRPL3 DPP3 TOP2A SKIC8 EXOSC2 HPRT1 ERAL1 SH3PXD2A TECR SNRPB2 SLC3A2 HSPG2 HM13 TXNDC15 MXRA7 NRBP1 SNX8 G0S2 BCCIP YWHAQ DNAAF2 PRPSAP2 ANXA1 CBR1 NOL7 PEPD ESD SCD EIF4A1 NDUFAF1 ORC4 AHSA1 RANBP1 TMEM185B NUP93 DSTYK NOP58 TRMT10C CLU ARL6IP1 COPB2 NAPA PSMA2 MRTO4 SLC6A8 PYCR2 ANXA5 BUB1 TMEM186 NDUFA9 UFD1 ALG3 HEXB PSAT1 GLOD4 PSMC1 TUBB6 SRPRB PTX3 WDR46 EEIG1 PCMT1 MRPS31 TMBIM4 DERA SMS CD63 WDR77 CLIC1 GGH POLR1C CD47 XRCC1 CTNNBL1 SPCS2 RFNG SNRPA1 HSP90AB1 GART STEAP1 H4C3 NIF3L1 YARS2 EIF2B2 SPA17 GPN1 CALM2 RAN RFT1 RRP9 NSDHL RABL3 DCAF13 MRPL47 TTYH3 COPS5 HMGCS1 UCHL5 CTDSPL HNRNPH3 DCUN1D5 DDX56 PSMA6 PCCB MRPL1 OTUB1 PKD1 TMEM71 FH TPM3 TOR1A HLA-C PLPP1 TFPI2 CDC123 TUBG1 MAD2L1 ITGB8 RBBP7 FAM216A HACL1 NDUFAF4 TM4SF1 BAZ1A KIF20A TUBA1C MAGEF1 ADH5 RSU1 THOC3 SSB DYNC2LI1 ILK TMEM171 ECI2 ALG1 LAS1L TRUB2 PIK3R3 HMOX2 UBALD2 TTC32 CACNA2D1 CRYAB SAMD1 MFAP1 FUBP1 PAPSS1 PPAN TCP1 EMC3 NDUFS2 LRWD1 ADGRB2 LEO1 RRS1 FNIP2 RAE1 NOLC1 UBE2S TMEM177 CHTF18 NUCB2 FARSA DHPS ANXA7 PRDX3 IDH3G SGK1 PMPCA ATP5F1C ATP5F1B MYBL1 HACL2 CCT2 TPM2 MRPL19 DEGS1 NALF1 PSMB6 PHGDH SNAPC1 KRT18 TOMM40 MAK16 SKP1 EIF2B1 WRAP53 TXNDC9 PPID NUDCD1 CENPM EBP PDCL3 TSR2 POLR2G SELENON HLA-B PDHB NUP37 SEC31B TBC1D13 ADRM1 POR PIGU KCTD12 PSMA7 ARL1 HNRNPM PSMD11 PSMD8 DYNC2I2 DERL2 PPA2 NGDN GPR108 NIP7 CUTC NECTIN2 CLIP3 LTV1 PTRH2 CCNB2 NME7 EIF2S1 ACOT7 TRAP1 PSMD4 ALAS1 MDH1 COQ2 COQ3 NUDC DTNBP1 TBL3 DPM1 CCT8 ALG6 CIC HSP90AA1 HNRNPDL FBXO5 HEG1 TP53INP1 CCDC14 ANO6 DKC1 IFT38 FASTKD2 PPP1CA TEFM OAT TSG101 DAPK3 GET3 FRG1 GLRX3 CEMIP CCNB1 PGK1 PRPF31 PIF1 LAP3 SUGP1 MYL12A TMED9 TWF2 TRIP4 JUND PNO1 ACTL6A EMG1 SRSF7 BLVRA PSMA3 PINX1 SLC16A3 ELAC2 SIL1 CAMK1 APOLD1 ALDH7A1 KDELR3 PPIE ALG8 PSMB1 ZNF219 ATP6V0D1 GSS UNC50 SPP1 TIMM23 DERL1 KRTAP2-3 ATP9A MRPS9 BCAP31 DYRK1A TMEM245 PSMC2 TRAPPC4 MED8 BYSL MMADHC TRMT6 TIMP1 FASTKD4 MPHOSPH10 AURKB ARMC6 VBP1 VRK2 TUBA1A DTYMK NOSIP LDLR SEPTIN7 KTI12 CDC20 PBK FDFT1 GUSB ITGAV CD9 KCNK2 CCN2 CPNE1 AAMP KIN PSMB7 ABCF3 PSME2 TXNDC12 HELLS MRM3 TUBA1B RCE1 MRPS23 TK1 SLC25A23 MAD2L1BP VPS72 ZNF622 WDR43 GPKOW RTKN MRPS35 BUD23 DMAP1 GALE OSGIN1 DHRS7 CLPTM1 ARNT2 PSMD12 MRPL46 DBN1 PA2G4 MEGF8 TMEM59 CIAPIN1 UQCRFS1 PDIA6 CCT5 CACYBP NUBP1 SV2A FAH ETV2 REEP5 DLGAP5 PSMB3 UBB ADSL MAGOH DNTTIP2 RUVBL1 PSMD13 EXOSC8 CSTF2 GPS1 PRMT5 RNF25 TMEM158 RBM42 PRDX2 SDHA ACTR6 PCID2 NUFIP1 MAIP1 NSFL1C PSMD3 BTBD6 HSPA14 CDK1 MTCH2 NUCLEOLIN SMARCB1 LAPTM4A PSMC6 HJURP RPP40 NUDT5 PSMD14 KIF11 RBM8A LDHA ULBP2 NAGK PRICKLE2 PLRG1 DRG1 CDK5RAP3 AGRN COPB1 BCS1L AIMP1 MRPS22 POLR1G ABCA2 MRPS30 ERCC6L ETV4 PTTG1 ACTR10 TMEM94 PSMA4 SYPL1 NAA20 DDRGK1 YRDC NOC4L MRPL39 RRP1 PRDX1 ASNS UTP18 EIF6 GTF2B TUBB4B GMDS XPR1 GRWD1 P4HA2 YAE1 STMN1 PLPP2 ARF1 CDK7 VRK1 IDH3B AIMP2 TUBA4A TFB2M TYMS DDX19B STIP1 CD55 COMMD10 COPS6 MTX1 RIOK2 VDAC3 COQ6 NOP16 GOT1 NDUFAF5 CCT4 NAE1 MYL12B JPT1 GRPEL1 RARS1 MCM7 CASP1 PGAP6 TAGLN2 EBNA1BP2 HLA-A NOL11 EMC2 DNTTIP1 MED27 C1QBP ACAT1 MGAT5 PUM3 AAAS RXRA H6PD CIAO1 LHFPL2 UBE2C IDH3A EIF4A3 TP53RK PSMC4 SEC13 PIR B3GALT6 CDKN3 AATF ADPRS FANCB SNX4 NFATC4 ECM1 EXOSC7 ZNF830 ATIC EMC7 TRIP13 STEAP1B TMEM109 ZPR1 ZC3HC1 PBDC1 TAF1B PSMF1 FAM110A ERP44 SLC25A4 NOPCHAP1 TBCC JMJD6 HMGB3 NELFCD TTLL5 FARSB GNL3 MPP1 CAPZA2 TUBB2A C17orf75 RUVBL2 UGDH PSMA1 MICU2 CCDC134 PRMT1 NIFK WDR74 SAMM50 THAP2 SYAP1 PPP1R7 AIFM2 PSMD2 UQCRC2 RTCB SDC3 MICAL3 BOP1 GHITM ADK PDIA3 TIGAR XRCC6 SAAL1 PSMC3 KPNA2 HPF1 PLAUR ACTB NAF1 SNRPA STK17A PSMG1 SERPINB8 LMNA HDAC1 ARHGAP11B HERPUD1 C1GALT1C1 ACOT9 ILF2 PPIH CD58 ATF1 ANP32A SF3B4 MAP3K12 ALG2 NLGN2 ELAVL1 LRPAP1 HAT1 DDX28 KIF3A MRPL4 LMAN2 ACAT2 EVL MAGED2 FKBP7 POLR2C RFC2 CTSC PDHA1 CLSTN2 GLS ARV1 DNAJC8 MTERF3 RNH1 CENPH SPECC1L DYNC1LI1 NANS PPP2R1A PILRB SDHB PRDX4 ENO1 CPA4 BRIX1 NOC3L LGALS3BP DNAJA1 SNX2 GTPBP4 IRGQ SIRAL1 GPN3 DGCR8 CCN1 ORMDL2 HSPA5 BIRC5 SDCBP PLIN2 RPF2 PAPPA DIMT1 TALDO1 ACD CAPZB DNAJB11 PLK1 PKM EXOSC9 RCL1 CDK5RAP1 BCAS2 ATP1B3 DDX39A EIF2B4 TPI1 OGT EPRS1 NFKBIB MDH2 SHKBP1 NDUFS3 CCT7 COPS4 IK DMPK METTL1 OSER1 UROD KIF18B ARL3 DKK1 ARHGAP11A SUCLG1 HSPD1 CENPL SLC1A1 CCT6A MRPL13 EIF4E XRCC5 PSMD6 PTGR1 ZMAT3 CCNF PDCD2L MOB4 NASP CDCA5 MXD3

Column: MSB-16-e9442-s010.xls-MSB-20-9442_DatasetEV3-gene_short_name
Caption: genes were significantly associated with the lobulation score (adjusted P‐value < 0.01; Fig EV4E, **Dataset EV3**)  Dataset EV3  Click here for additional data file
Genes (753): PPP2R1A CDC123 TFB2M BCCIP PAK1IP1 ANXA2 MXRA7 NOPCHAP1 TMEM109 FBXO5 PKD1 MRPL46 NUCLEOLIN TSG101 ACTR6 NOC4L UTP18 DDRGK1 MTCH2 LAP3 NUBP1 GET3 MRPS22 ACOT7 MAD2L1BP DPM1 ALAS1 CUTC STMN1 RNF25 TIMM23 DYRK1A NDUFS3 HSPA14 HDAC1 WDR18 PTX3 TM4SF1 FASTKD2 TXNDC15 UROD TCP1 RRP9 ECHS1 MAP3K12 TMEM71 EPRS1 TRAP1 NOP16 E2F7 GART ATIC WRAP53 PSMA5 UGDH SHKBP1 GLS ZCCHC24 C1D ATP9A ILF2 SPCS2 COPS5 PSMF1 CD47 DHPS ACTL6A DCPS TERF2IP ARHGAP11A PTTG1 ESD NUDC NAF1 SEC13 TFPI2 REEP5 WDR43 EMG1 VBP1 DTYMK JUND ATP5F1B PRDX2 MAGEF1 DDX56 PTRH2 SYAP1 ARV1 COMMD10 ACTB GALE EIF6 RPP40 PPIE DAPK3 TBCC PBDC1 EVL XRCC5 MRPL13 ACAT2 CSTF2 NASP PSMB6 CCT5 CTNNBL1 PIK3R3 ETV2 CDK9 AAAS NUCB2 GTPBP4 PA2G4 TRAPPC4 TBL3 NOLC1 ASNS MRPL19 COQ5 DDX39A PPP1CA DYNC2I2 RUVBL1 HEG1 POR MAK16 TIGAR RARS1 PSAT1 KIF11 CDK1 MED27 TMBIM6 RNH1 IRGQ ABCA2 DDX19B CDK7 TSR2 COQ6 RFT1 GUSB NALF1 IDH3B BTBD6 KIF3A PDIA6 SKIC8 DNAAF2 SUCLA2 EMP3 SMS EIF3I G0S2 NLGN2 LRWD1 PSMB1 CHTF18 HMBS MRTO4 CBR1 GLOD4 PLK1 HSPA5 TTYH3 SLC25A23 OTUB1 NDUFAF4 CCNB2 H6PD DBN1 EMC2 FKBP7 OSER1 NAPA RAE1 GTF2B SDCBP IDH3A MRPS35 TMBIM4 MED8 KIF18B LAPTM4A CCDC14 CCT6A PDCD2L DERA DKK1 KPNA2 POLR1G SLC1A1 ARNT2 ADK TRUB2 TAGLN2 PILRB MRPL39 PWP1 ILK GRWD1 BLVRA DNAJC8 CHST3 ITGB8 MRPS31 ALDH7A1 SRI UCHL5 PSMC4 PSMA2 PSMD4 NUFIP1 OAT PUF60 LEO1 NSFL1C HEXB MAIP1 GSTO1 PLIN2 PIR ERP44 PSMC1 TWF2 EXOSC7 MGAT5 PAPPA TNKS NRBP1 CENPH DPP3 UFD1 SRSF7 HNRNPM TMEM158 CIC DNTTIP1 SH3PXD2A TRMT10C CLIC1 SNRPA UQCRC1 ADRM1 DGCR8 AASDHPPT ARHGAP11B ERCC6L NOL7 HSPD1 PCCB TMEM185B DMAP1 NOC3L BUB1 CCT7 CCT4 XRCC6 GGH HJURP APOLD1 COPS6 SAMM50 DHRS7 AIFM2 FAH ARMC6 FRG1 PEPD GNL2 SCD DDOST ATP6V0D1 CASP1 KRT18 ZNF622 FH ACD SDHB SLC16A3 CPNE1 ITGAV ACAT1 TXNL1 ECI2 CAPZB SNX8 RRAGA UQCRFS1 PINX1 BOP1 CALM2 SGCE VRK1 AHSA1 NIFK STEAP1B NAGK PSMD2 HPRT1 BCS1L C1GALT1C1 HLA-C NDUFS2 SRR PSMD11 EIF4A3 SGK1 NFKBIB DLGAP5 TRMT6 HAT1 NFATC4 PYCR2 PGAP6 DSTYK ZNF219 TTLL5 RFNG RXRA MDH2 CCNH HERPUD1 EMC7 TIMP2 CDKN2D LAS1L CDCA5 MCM7 UTP4 PDHA1 CASP6 C1QBP SNX4 STIP1 CCT2 EXOSC8 TPM2 CD63 TP53RK YRDC MXD3 RBM8A UQCRC2 CCN2 FAM110A PUM3 CAMK1 TECR GPR108 GPN3 NDUFAF5 NIT2 PKM PPID PPHLN1 KIF20A HNRNPDL TALDO1 DERL2 PSMD6 UBALD2 TIMP1 TPI1 DIMT1 ADSL SUGP1 NELFCD RUVBL2 IDH3G CACYBP BAZ1A OGT SV2A TOMM40 GINS1 EIF4A1 TYMS HMGCS1 NANS COPB1 POLR2G ORMDL2 STEAP1 CDC20 RBBP7 SUCLG1 VRK2 NOP58 PSMC6 SLC6A8 ZMAT3 EXOSC9 MAD2L1 EIF2B4 SIL1 PCID2 DERL1 SMARCB1 SPA17 DDX28 ABCF3 PDHB YWHAQ TTC32 EIF2S1 HMGB3 SCCPDH ATP5F1C NUP37 SKP1 TUBA4A PRICKLE2 MRPS23 MRPL1 CENPL PBK SELENON TMEM186 COQ2 ORC4 PSMC3 THOC3 TBC1D13 RTCB CTDSPL DTNBP1 SRPRB TXNDC9 PSMA1 TOR1A TUBG1 DCUN1D5 KCTD12 RSU1 HMGB1 RFC2 MTX1 COQ3 DMPK TP53INP1 PAPSS1 FUCA2 MRPS30 PPP1R12C PTGR1 HSP90AA1 RDH10 JMJD6 LDLR ECM1 TMEM94 SDHA SMYD3 TK1 MPP1 DYNC2LI1 HMOX2 PLRG1 CCDC134 IFT38 TMEM59 COPB2 KDELR3 NUDT5 CCDC86 SAMD1 NDUFA9 CEMIP NECTIN2 ETV4 TMEM177 PSMB3 TSR1 YAE1 FUBP1 CTSC PRDX3 TUBB2A HLA-A NDUFAF1 TUBB4B PPP1R7 AURKB SNRPA1 LGALS3BP RRS1 GRPEL1 FARSB RAB38 UBE2C ANXA5 HLA-B GMDS NAA20 DNTTIP2 MICAL3 ALG6 PIGU CDK5RAP3 NIP7 C17orf75 ADPRS PSMG1 SDC3 FANCB SERPINB8 FARSA AGRN EIF2B2 CD58 MAGED2 CCN1 XRCC1 PRMT1 TUBB6 ELAVL1 STK17A HNRNPH3 SLC3A2 HELLS TRIP4 ALG3 ITM2B LTV1 SAAL1 TMX2 MRPL4 PPIH GNL3 ULBP2 ZPR1 EBP CDK5RAP1 TRIP13 CACNA2D1 RIOK2 TEFM BYSL PSMD13 PPAN HPF1 SIRAL1 PSMD14 ZC3HC1 NOSIP ANP32A DKC1 B3GALT6 PRDX1 MYL12B EIF2B3 ANO6 TXNDC12 PSME2 PLAUR MFAP1 MMADHC IK MYBL1 DRG1 MDH1 SPP1 NUP93 ATP1B3 PRDX4 DNAJA1 CAPZA2 NUDCD1 C21orf58 ANXA7 CFAP298 GPKOW ELAC2 RRP1 DNAJB11 PLPP1 CCNF CIAPIN1 ATF1 KRTAP2-3 NGDN HNRNPA2B1 HACL1 ARL6IP1 FAM111A PSMD12 NSDHL XBP1 FASTKD4 PPA2 PSMA6 GNA12 UBE2S PSMA3 PIF1 PLPP2 BUD23 HACL2 LHFPL2 ADGRB2 BIRC5 ARL1 WDR46 DEGS1 SEC31B MRPS9 CLU PACC1 LMAN2 VPS72 SLC25A4 DYNC1LI1 RCE1 PCMT1 UNC50 PGK1 WDR77 RBM42 SNRNP40 ARL3 LDHA ACTR10 PSMB7 UMPS UBB TMEM245 HSPG2 NIF3L1 NAE1 ENO1 PSMA4 EBNA1BP2 MRM3 EIF2B1 FDFT1 SLC25A5 TUBA1B SNRPB2 MPHOSPH10 VDAC3 AIMP1 RAN TMED9 POLR2C TMEM171 PLIN3 TSFM TUBA1C SNX2 FAM216A PMPCA PSMD8 P4HA2 EXOSC2 DOLK SNAPC1 CDKN3 MTERF3 XPR1 CCT8 EMC3 PNO1 MICU2 RPF2 ACOT9 PHGDH SPECC1L GLRX3 RCL1 MEGF8 PSMC2 SF3B4 DCAF13 SSB GOT1 PSMD3 TUBA1A BCAS2 SYPL1 ALG1 GHITM CLIP3 TPM3 KTI12 HARS1 UAP1 NQO1 PRPSAP2 BRIX1 KIN ARF1 MOB4 METTL1 HM13 KCNK2 NOL11 CCNB1 TAF1B JPT1 CBR3 PSMA7 ZNF830 POLR1C MRPL3 MAGOH CLSTN2 PRMT5 ADH5 HSP90AB1 LMNA PRPF31 RANBP1 RPF1 ANXA1 OSGIN1 CPA4 YARS2 ALG8 CLPTM1 GPN1 CD55 EPHX1 CENPM LRPAP1 RABL3 CD9 CRYAB FNIP2 NME7 GPS1 ERAL1 WDR74 PDCL3 AATF CIAO1 AIMP2 EIF4E FEZ2 GSS AAMP MRPL47 H4C3 ALG2 TOP2A RTKN PDIA3 COPS4 MYL12A THAP2 BCAP31 EEIG1
